Paper: PMC12207016
Source: Rummagene, which extracts columns of genes from supplementary tables. Genes are given as human symbols even where the study used another organism, and not in the table's order.

Column: JGH3-9-e70211.nxml-TABLE_2-Test
Genes (8): CDAN1, CRP, CYGB, ESR1, GOT1, GPT, LCN1, NAAA
